Source: Rummagene, which extracts columns of genes from supplementary tables. Genes are given as human symbols even where the study used another organism, and not in the table's order.

Genes (10): COL4A5, JPH2, SCNN1B, ARL4D, RBPMS2, SMKR1, CLDN2, PPP1R14A, NFE2L3, GBP6
Column: 13148_2020_Article_807.nxml--Gene_symbol
Caption: value. We identified a set of 38 mrDEGs whose P values were less than 0.0**1**  Ten individual genes of the DNA methylation signature associated with overall survival of gastric cancer patientsCLDN2SMKR1NFE2L3SCNN1BRBPMS2JPH2COL4A5ARL4DGBP6PPP1R14A

Genes (277): DMRTA1, IGF2BP1, FTHL17, DES, PHOX2B, FKBP10, ANKRD33, TMPRSS5, CYP2C18, MRGPRF, SCNN1B, EMILIN3, MIOX, LGI4, SYNM, SOX21, HAND2, SALL4, GNAO1, LY6G6D, CSAG1, METTL24, SMKR1, MLNR, NTSR1, DKK1, LMOD1, CKMT2, NPPC, BHMT2, DPEP3, LGALS7B, KRTAP3-1, LYPD3, MAGEA1, ABCG2, C2CD4A, ZNF280A, LGR5, SPDYC, LONRF2, ACTG2, DCDC2, SPINK2, MYLK, SOX14, PHGR1, UGT1A1, PLAAT2, PAGE2B, ANPEP, FAM133A, BMP3, STK31, SPAG17, MAGEC2, PPP1R14A, POU4F1, ARHGEF25, HP, COL9A3, PLA2G2E, ETNPPL, ANGPTL1, FBXL22, MAGEB2, GALR1, DMRTC2, NKX6-2, SLC22A31, CALML3, CLDN2, ELF5, TDRD1, IGFBP1, TACR2, IZUMO2, MAGEA4, PRSS21, ZNF716, ADCY5, ASCL1, AQP3, PPP1R1B, RXRG, KRT15, APOA2, PGC, FOXD3, PCSK9, RNF150, CRABP2, LRRC10B, ELOVL4, AADAC, NT5DC4, MAB21L3, ARHGEF26, LUZP4, ANGPTL7, TNFRSF11B, CYP2D6, RNF225, TFF1, GPX3, FOXI2, ATP1B2, COX7A1, MAMDC2, PPP1R3C, DUOX1, CRYAB, PAGE1, ASB4, DCAF4L2, ECT2, LRFN4, LEAP2, FBP2, LIMS2, FGF19, LRAT, SMYD1, COX6B2, ALDH3A1, CHST13, DPT, CLEC2L, MALL, NXF3, INHA, DSG3, TEX55, RIPPLY3, FGF20, TMEM154, GPT, LAMC2, ENC1, MAPK15, NPY, UGT2B10, HOXA11, TRIM72, FABP1, CCNP, RERG, CTAG2, TPM1, SP8, FMR1NB, FRRS1L, C8orf88, NAP1L2, M1AP, NDRG4, KRT20, PLA2G12B, DUSP26, SOHLH1, CYP2W1, MZB1, MOGAT2, NKAPL, CALY, GRB7, MAGEB6, TUBA3C, STMN2, TMEM253, TMEM238L, ASB2, PAGE2, GHR, CAPN9, COCH, NKX2-1, EZHIP, CXCL1, ECRG4, KLK13, CT83, CILP2, PCP4L1, IL1RN, SLC15A1, CPN1, BEST4, ARC, KLF8, CKB, HOXA13, TPM2, DENND2C, SH3GL2, APOC3, SLITRK3, LEFTY1, NFE2L3, LYNX1, ARL4D, RBPMS2, PHOX2A, MAGEA10, NEK2, RSPO4, PCOLCE2, MEP1A, HPGD, GCNT4, SULT1A2, C4BPA, PLEKHG4, COL4A5, SLC6A14, BARX1, DLL3, GUCA2A, HSPA2, NOX1, KRT7, GBP6, EDN3, TMEM35A, GFRA1, TRIM29, SLC30A10, ADHFE1, LTF, FOXH1, REP15, CEL, FOXJ1, EPHA7, SLC30A2, MYH11, WFIKKN2, SLC22A17, SOSTDC1, TINCR, COX7B2, RAET1G, TDRD5, KRT17, NPPB, FADS6, VSIG2, CCR8, ADRB3, F5, MET, KISS1R, ADRA1D, TAC1, DDX53, JPH2, PIWIL1, EFS, GSTM5, HOXA10, NAA11, CNKSR2, CCL20, HOXC11, MAGEB1, CXCL5, MT1M, CREG2, BAMBI, TCP11, F2, GBP5, PENK, CALCA, COL1A1, CLDN6, S100A2
Column: 13148_2020_807_MOESM2_ESM.xlsx-Sheet1-Table_S2_A_total_of_340_methylation_related_differentially_expression_genes_were_screened_in_gastric_cancer_patients_from_TCGA
Caption: First, we set to identify DEGs between 375 tumor samples and 3**2**  Additional file 2: Table S2. A total of 340 methylation related differentially expression genes were screened in gastric cancer patients from TCGA

Paper: PMC6972030
